Paper: PMC12213678
Source: Rummagene, which extracts columns of genes from supplementary tables. Genes are given as human symbols even where the study used another organism, and not in the table's order.

Column: Table1.docx-0-Subject
Genes (14): RPS23, RPS5, RPS15, RPS26, PSMD1, RPS25, RPS13, RPS21, RPS18, RPS20, RPS24, RPS19, RPS16, RPS17
